Paper: PMC6448258
Gene lists read by software from the paper's tables and supplementary files (Rummagene). Names were converted to human gene symbols, whatever the organism studied; row order is not kept.

Column: 13104_2019_Article_4242.nxml--Gene_symbol
Caption: be infected with dengue virus by the presence of dengue viral RNA (Additional file **1**)  Fold regulation of endothelial cell biology genes in the liver of dengue virus infected mice as compared to mock infected miceSERPINE1CCL2VCAM1ICAM1MMP9SELPLGSELLPF4PROCRITGB3BCL2L1TGFB1SELPKITFN1CASP3TYMP
Genes (17): TYMP, PROCR, SELP, SELL, ICAM1, PF4, CCL2, MMP9, FN1, BCL2L1, SERPINE1, KIT, VCAM1, SELPLG, TGFB1, ITGB3, CASP3
